Source: Rummagene, which extracts columns of genes from supplementary tables. Genes are given as human symbols even where the study used another organism, and not in the table's order.

Genes (21): AANAT, ASPNAT, ELP3, GNPNAT1, KAT2A, KAT2B, NAA11, NAA20, NAA30, NAA40, NAA50, NAA60, NAGS, NAT10, NAT14, NAT16, NAT8, NAT9, SAT1, SAT2, SATL1
Column: CTM2-12-e841-s003.docx-1-AT1; CTM2-12-e841-s003.docx-1-AT2; CTM2-12-e841-s003.docx-2-Basal_epithelia; CTM2-12-e841-s003.docx-2-Ciliated_epithelia; CTM2-12-e841-s003.docx-3-Club_epithelia; and 3 more
Caption: Supplementary material  Click here for additional data file

Genes (22): AANAT, ASPNAT, ELP3, GNPNAT1, KAT2A, KAT2B, NAA10, NAA11, NAA20, NAA30, NAA40, NAA50, NAA60, NAGS, NAT10, NAT14, NAT16, NAT8, NAT9, SAT1, SAT2, SATL1
Column: CTM2-12-e841-s003.docx-5-Unnamed_0
Caption: Supplementary material  Click here for additional data file

Genes (24): AANAT, ASPNAT, ELP3, GNPNAT1, KAT14, KAT2A, KAT2B, NAA10, NAA11, NAA20, NAA30, NAA40, NAA50, NAA60, NAA80, NAGS, NAT10, NAT14, NAT16, NAT8, NAT9, SAT1, SAT2, SATL1
Column: CTM2-12-e841-s003.docx-7-Unnamed_0; CTM2-12-e841-s003.docx-8-Unnamed_0; CTM2-12-e841-s003.docx-8-Unnamed_6; CTM2-12-e841-s003.docx-9-Unnamed_0; CTM2-12-e841-s003.docx-9-Unnamed_5
Caption: Supplementary material  Click here for additional data file

Paper: PMC9299758
